Paper: PMC7798699
Source: Rummagene, which extracts columns of genes from supplementary tables. Genes are given as human symbols even where the study used another organism, and not in the table's order.

Column: ofaa588_suppl_supplementary_table_2.docx-0-GENE
Caption: (SMOBiO) chemistry. Primer pairs sequences used in the real-time PCR analysis are listed in **Supplementary Table S2**  Click here for additional data file
Genes (7): CCL2, CXCL6, CXCR1, IL17RA, LTA, TRAF2, TRAF3
